Gene lists read by software from the paper's tables and supplementary files (Rummagene). Names were converted to human gene symbols, whatever the organism studied; row order is not kept.

Genes (18): RPS25 RPS28 RPS19 RPS21 RPS17 RPS26 RPS5 FAU RPS20 RPS23 RPS16 RPS29 RPS15 HTR1E RPS27 RPS24 RPS18 RPS13
Column: Supplementaryfile1.docx-0-S1

Paper: PMC12592172
